Paper: PMC7511865
Gene lists read by software from the paper's tables and supplementary files (Rummagene). Names were converted to human gene symbols, whatever the organism studied; row order is not kept.

Column: ACEL-19-e13210-s002.docx-0-Relativity
Caption: at least three anchor genes in at least five datasets (Table 1 and Table **S1**)  Supplementary Material  Click here for additional data file
Genes (29): AAK1, ACTG1, ARF1, ARF3, ATP6V1C1, BLVRA, CLTA, DKK3, DSTN, EPB41L1, GAP43, GAPDH, GNAS, KLC1, LARP1, MAP2K4, NSFL1C, NTRK3, OAZ1, OBSL1, PRDX2, RNF187, SLC25A3, SMARCA4, SNRPN, STMN2, TTC3, UBE3A, VCP

Column: ACEL-19-e13210-s002.docx-1-HTRA2
Caption: at least three anchor genes in at least five datasets (Table 1 and Table **S1**)  Supplementary Material  Click here for additional data file
Genes (7): BLVRA, LRRK2, PARK7, PINK1, PRKN, SMARCA4, SNCA
